Paper: PMC11881512
Gene lists read by software from the paper's tables and supplementary files (Rummagene). Names were converted to human gene symbols, whatever the organism studied; row order is not kept.

Column: 12864_2024_11033_MOESM1_ESM.xlsx-Table_S9-Unnamed_5
Genes (171): ABCB1, ACSL3, ACTBL2, ADAMTSL1, ADARB2, ADCY8, AFF1, AFG2A, AHCYL2, ALCAM, ANKRD12, ATP10A, ATP23, ATP8A1, B4GALT5, BDH1, BNC2, CACNA1C, CACNB2, CADPS2, CCDC60, CD28, CD46, CD47, CDKAL1, CELF5, CEP120, CFAP221, CFAP54, CFH, CHIT1, CNTNAP2, COL3A1, COX7C, CPOX, CREB3L2, CTNNA3, CWF19L2, CYP7B1, DAB1, DIP2C, DLG2, DPYD, E2F3, EGFLAM, EGFR, ELK3, ERBB4, ETV6, FANCC, FAT1, FBXO8, FBXW12, FGFR1, FHIP2A, FHOD3, FOSL2, FREM3, FSTL4, GAB1, GABRG1, GALNT7, GATA6, GCNT1, GLRA3, GNAL, GPC5, GRID2, GRIK3, GRIP1, GRM8, GRXCR1, HHAT, HIVEP1, HMCN1, HMGA2, HRH4, HSD17B3, HYCC1, IFNAR1, IGF1, IL33, ITGB5, ITSN1, KCMF1, KCNE2, KCNH1, KCNJ15, KHDRBS3, KSR2, LEP, LRRIQ3, LSAMP, LYN, MB21D2, MDGA2, MEI4, METTL24, MKLN1, MORC2, MTPN, MYLK4, MYSM1, NRXN1, OCA2, OR5L1, OSBPL1A, OXR1, PARD3B, PAX8, PCDH8, PDE4D, PDIA5, PLCB1, PLCB4, PLEKHM3, PLOD2, PRKCE, PRKG1, PRUNE2, PTGER3, PTH2R, PTPRM, PTPRN2, RAB3C, RALB, RAPH1, RASGRP1, RAVER2, RBBP8, RBPJ, RGS12, RHCG, RIN2, RNF144B, RNF216, RORA, RPTOR, RYR2, SCAF8, SCD, SCHIP1, SEMA3E, SIK3, SLC24A2, SLC35G1, SLCO3A1, SPINK2, SPOCK1, ST3GAL1, STEAP3, TACC1, TAFA2, TCF20, TDRD15, TENM4, THADA, TJP2, TMCC2, TMEM132D, TMEM248, TNK2, TOX, TRA2A, TRAPPC9, URB1, ZFHX3, ZNF385D, ZNF521, ZNRF4, ZSWIM6
